Source: Rummagene, which extracts columns of genes from supplementary tables. Genes are given as human symbols even where the study used another organism, and not in the table's order.

Genes (13): LPAR6, CCND1, RASA3, BAD, PLA2G2A, PDGFC, GNGT2, NGF, PPP2R5C, FGF7, VTN, PIK3CD, MAP3K13
Column: 12935_2021_2075_MOESM1_ESM.docx-0-GeneName
Caption: In the commonly used lung cancer cell lines, H**1**  Additional file 1: Figure S1: (A) and (B) particle size analysis of exosomes in the cell supernatant and plasma of patients, respectively. Figure S2: Pathway enrichment analysis of differentially expressed miRNA target genes. Figure S3. Differentially expressed exosome-derived miRNAs before and after osimertinib resistance. Figure S4. Exosome-derived miRNAs related to osimertinib resistance in patients with T790M mutation. Figure S5. Diagnostic value of exosomal miRNAs for NSCLC. Table S1. Exosomal miRNAs-induced osimertinib resistance by the activation of bypass pathways

Paper: PMC8364701
